Paper: PMC9713507
Source: Rummagene, which extracts columns of genes from supplementary tables. Genes are given as human symbols even where the study used another organism, and not in the table's order.

Column: noac107_suppl_supplementary_file.xlsx-HGG2-Gene_ID
Caption: Click here for additional data file
Genes (31): ACER3, ADGRV1, ADRA1D, AKR1B15, AMER3, AQP4, C6orf120, C9, CD180, CMYA5, COMMD4, CRACD, DLX6, ECE2, FNDC5, FSIP2, GALNT10, GRB10, GRIN3A, KBTBD13, LSM1, MCM7, MIER2, POLR1E, PTGIR, SIPA1L3, TANC1, TSHZ2, TYRO3, VWF, WDR91

Column: noac107_suppl_supplementary_file.xlsx-HGG2-Gene_Symbol
Caption: Click here for additional data file
Genes (32): ACER3, ADGRV1, ADRA1D, AKR1B15, AMER3, AQP4, C6orf120, C9, CD180, CMYA5, COMMD4, CRACD, DLX6, ECE2, FNDC5, FSIP2, GALNT10, GRB10, GRIN3A, KBTBD13, LSM1, MCM7, MIER2, POLR1E, PRPF31, PTGIR, SIPA1L3, TANC1, TSHZ2, TYRO3, VWF, WDR91

Column: noac107_suppl_supplementary_file.xlsx-HGG7-Gene_ID; noac107_suppl_supplementary_file.xlsx-HGG7-Gene_Symbol
Caption: Click here for additional data file
Genes (19): ABCA8, ALOXE3, ATAD3B, CCDC150, CLEC14A, KCNJ18, LTN1, OR4D2, OR51F1, OR7C1, OR8U3, PARG, PLXNA2, PRDX2, PSTK, RFX8, RTCA, SLC6A18, SRRT

Column: noac107_suppl_supplementary_file.xlsx-HGG11-Gene_ID; noac107_suppl_supplementary_file.xlsx-HGG11-Gene_Symbol
Caption: Click here for additional data file
Genes (23): AHNAK2, AP4E1, BUD23, CCDC7, CHL1, DLGAP5, E4F1, FADS2, FIGN, GK5, GLT1D1, KLHDC2, LAMA3, MAML3, NOX1, OR51E1, PAK5, PPEF2, PTEN, SCN10A, SLITRK4, SYPL1, ZNF880

Column: noac107_suppl_supplementary_file.xlsx-HGG13-Gene_ID
Caption: Click here for additional data file
Genes (21): ACO2, ALK, CD34, CEACAM5, CHRNA2, DNAH2, DNAH3, EME2, FGF13, NOTCH2, NOTCH4, OR10C1, OR7C1, PABIR1, PITRM1, PLA2G4F, PTEN, PTPN11, RARS2, SLC6A16, TRIO

Column: noac107_suppl_supplementary_file.xlsx-HGG13-Gene_Symbol
Caption: Click here for additional data file
Genes (23): ACO2, ALK, CD34, CEACAM5, CHN2, CHRNA2, DNAH2, DNAH3, EME2, FGF13, MCAT, NOTCH2, NOTCH4, OR10C1, OR7C1, PABIR1, PITRM1, PLA2G4F, PTEN, PTPN11, RARS2, SLC6A16, TRIO

Column: noac107_suppl_supplementary_tables.docx-2-Gene
Caption: performed by the WIMM Sequencing Facility. Patient details and haplotyping information is described in **Supplementary Table 5**  Click here for additional data file
Genes (15): CARD14, DNAH3, DNAH9, EPHA3, GAPDH, LAMA3, MASP1, MCM7, MYRF, OR2D2, OTOF, PTPN5, SLC6A12, SSX2, WDR91

Column: noac107_suppl_supplementary_tables.docx-3-Gene
Caption: performed by the WIMM Sequencing Facility. Patient details and haplotyping information is described in **Supplementary Table 5**  Click here for additional data file
Genes (9): CARD14, DNAH9, EPHA3, MASP1, MYRF, OR2D2, OTOF, PTPN5, SLC6A12
